Paper: PMC11422694
Source: Rummagene, which extracts columns of genes from supplementary tables. Genes are given as human symbols even where the study used another organism, and not in the table's order.

Column: jvms-86-930.nxml-Table_1-Unnamed_0
Genes (8): CDKN1A, CDKN2A, CDKN2B, GAPDH, NANOG, POU5F1, SOX2, TERT
